Paper: PMC10946588
Gene lists read by software from the paper's tables and supplementary files (Rummagene). Names were converted to human gene symbols, whatever the organism studied; row order is not kept.

Column: NAN-49-0.nxml-TABLE_2-Upstream_regulator
Genes (17): CASR, TNFSF10, STAT1, COPS5, TLR2, MYC, SCD, ID3, IFNG, SLC15A4, RNASEH2B, HIF1A, BRD2, OSM, EHMT1, CSF3, ESR1

Column: NAN-49-0.nxml-TABLE_3-Gene_symbol
Genes (15): TOMM40, ACYP1, LOC112267855, INTS9, FBXO31, HADH, C2orf76, DVL1, SMAP1, COG2, PDXDC1, DYNC1I2, NAE1, KCTD7, MR1

Column: NAN-49-0-s001.pdf-197-ALLV_ST_d_12_569
Genes (15): BICDL1, ZNF544, RPL7L1, LETMD1, PIK3IP1, COG2, RGS6, JDP2, IL1R2, ELAC2, PLEKHG5, MED13L, CA4, PLEKHG4, IFITM1

Column: NAN-49-0-s001.pdf-197-FDRV_ST_d_245
Genes (14): PLEKHG4, CA4, RPL7L1, ZNF783, LETMD1, ELAC2, PLEKHG5, COG2, JDP2, BICDL1, IFITM1, RGS6, MED13L, ZNF544

Column: NAN-49-0-s001.pdf-198-ALLV_ST_d_12_569
Genes (20): HDC, SH3KBP1, ANKLE2, MRPL18, SLC6A1, PCSK1N, ACTG1, PNMA6A, MSANTD3, PTCD1, ATP5F1C, WASHC3, PLXNB1, ZNF699, TPM4, SRSF3, PABPC1L, THTPA, SMPDL3B, GMEB2

Column: NAN-49-0-s001.pdf-198-FDRV_ST_d_245
Genes (20): SEPTIN11, PCSK6, C8orf33, HNRNPA1, PHC1, FBXO10, MKNK1, FOS, PNPLA1, SLC6A1, P2RY13, SNX22, LYPD2, CYB561A3, HNRNPM, ZNF530, ZNF544, LETMD1, CKB, SNPH

Column: NAN-49-0-s001.pdf-199-ALLV_ST_d_12_569
Genes (19): ATP5F1C, KRABD3, SPOCK2, NDUFA6, CYB561, TSNARE1, ZDHHC9, PMM1, MLLT6, DHRS7B, EIF1AY, DIMT1, THTPA, PLEKHA3, FGFR1, NIPSNAP3B, MSANTD3, TSPOAP1, SLC6A1

Column: NAN-49-0-s001.pdf-199-FDRV_ST_d_245
Genes (19): HNRNPA1, BICDL1, ZNF512B, SEPTIN11, LYPD2, TNFRSF13C, CAD, ZNF544, SLC6A1, OSBPL3, NELFCD, C8orf33, NSUN7, ITGB7, P2RY13, ANO9, NFATC1, SLC25A42, GABPB2

Column: NAN-49-0-s002.xlsx-S7-Table_S7_Genes_belonging_to_four_co-expression_modules_significantly_associated_with_sex_or_age_in_sALS_cases_as_identified_by_WGCNA
Genes (817): IFI30, TMEM150B, ANKRD40, NECAP2, C8orf33, FBXO10, NTPCR, STMN3, PLXDC1, PYCR3, MCM4, GNB5, AGAP9, NEURL1, CSF1R, FHIT, MMACHC, SLC43A3, TSHZ2, GATA3, MIEF1, MMP11, LBH, SLC27A3, MTERF4, NLGN2, DRC4, TTYH2, LCK, APBB1, EPM2A, DTX1, CRYGS, ZNF69, IARS1, ARHGAP31, MAL, BTN3A3, CCR7, TCN1, BAZ1B, TACO1, SPIB, ST8SIA1, CORO1B, B3GALT9, TSR1, ANAPC1, RTL6, NAAA, BLK, MEOX1, HLA-DOA, DCAF8, UBXN11, DEXI, PPP1R3F, NDRG2, CD40, TJP3, SRGAP2, CDC42BPB, ADGRL1, SART3, ZNF202, LOC728743, GPA33, AQP3, ST6GALNAC6, OSBPL10, STAG3, AKAP1, PRKCA, DNAJA3, PRTN3, METAP1D, PNPLA4, CDR2, PIGN, HDAC1, HOXB2, IFNLR1, XTBD1, RTN1, C2orf42, NBPF20, USP45, IL10RA, GIMAP5, FN3KRP, ELK1, ZC3H12D, DCAF1, GDF11, ST6GALNAC1, USP36, KIAA0930, KMT2A, PCNX2, ECHDC2, SH3PXD2A, MACROH2A2, TNK1, ITGA3, PRDM11, SLC25A25, MRPS18B, TSPYL2, ABHD15, LGALS2, CEP68, ZNF248, HELLS, TSPAN17, BCL9, TSPAN15, MAN2B1, MTHFD1L, PASK, PATZ1, DYNC2I2, L3MBTL1, FLNB, CYB5R5, CD19, LTF, CCDC102A, FBXW8, PALM2AKAP2, VPREB3, SIT1, DNAAF5, KAT14, SERINC5, PARP16, C19orf12, ZNF264, WDR33, IDNK, ACAD11, TATDN2, DENND2D, DPP4, AK5, SH2D3A, SLC25A38, SMYD5, TNFSF13, ADAP2, CD79B, TLE2, NRROS, CACNA1I, SUSD4, RRS1, GPX7, ZNF169, SIRPG, ZBTB24, HERC2, GGA2, TUBB6, SNPH, ATG9B, CHPF, GTF2IRD2, TEX10, MSH5, SLC37A2, DPYSL2, TESPA1, PLEKHB1, ASNS, TRAF1, TPPP3, LCN10, MARCHF9, ASXL1, SIRAL2, CDKN1C, GSPT2, NIPSNAP1, CD300C, NELL2, SYNGAP1, GPBAR1, ZNF853, UBFD1, SFXN1, ECI2, SLAMF1, ZKSCAN3, APEX1, DNAJB1, PXMP4, MRPS27, WNT7A, FCRL1, ARMCX2, TAMM41, KANSL3, LARGE2, PRKCQ, MPI, DCAF4, PID1, APOBEC3D, RAB15, ALDH3B1, LAIR2, PPP1R16B, NSMCE3, TRUB2, SYNPO, ALG9, OAF, TMEM50B, NMT2, RUSF1, TMEM156, DIPK1A, BAHD1, ZNF385A, CCDC85C, OBSCN, SARDH, ERCC3, RRP1B, LIMS2, FLT3LG, REELD1, KLHL3, RAD18, CHIT1, OLFM4, AEN, PLCG1, TTC39C, SV2A, TRIM65, CNR2, CRIP2, LTA, BPI, TCAF2, GRAPL, DEFA3, CTSH, FAM20C, SLFN12L, DGKA, ZNF821, WDR77, PDCD2L, SFMBT1, HAPLN3, CEP72, LAMC1, ANO9, TCF19, N4BP3, FXN, DDX31, MCM3, LSR, SSTR3, NLRC3, BACH2, CD96, SIDT1, ESYT1, NBL1, SERGEF, BANK1, PLPP5, NFX1, CDKAL1, AZU1, ZBTB42, FMNL3, TTC3, FCRL2, ZNF174, TRABD2A, WDCP, TCF7, FCRL5, ZNF540, FBXO31, IFFO2, PIK3IP1, FBLN5, METTL2A, CORO2B, SLC25A23, CCL28, BIN1, IGFBP4, RASGRF2, TRPV1, AP3M2, LYRM9, PNOC, SCMH1, EIF1AD, TNFRSF13C, DEFA1B, CAPN12, RHOF, IL32, AVEN, DOK7, ARMC9, ABT1, METTL16, RANGRF, FBXL16, ILKAP, B4GAT1, ABCB9, TUBGCP5, NIBAN3, CD7, TRIM32, NT5E, NFATC3, TRIM16, MYC, PARM1, DEFA1, JADE2, CXCR5, ZCWPW1, DPH1, AGFG2, LAT, NOL9, MGAT5, CST3, FCER2, EHD4, URB1, ELAVL1, TRAF3, NAGA, PAAF1, OLFM2, EVL, PHETA1, GOSR2, NEIL2, ZDHHC9, CD72, GIMAP6, NCOR2, SPRYD4, HTR6, WDR4, CD3G, FOLR2, SPIN2B, PCED1B, RIC3, FARS2, CD28, PDIA5, SLC9B2, DSP, ZSCAN18, SCFD2, LPXN, RASSF4, POLH, INO80, ZBTB9, ZNF329, CDC25B, ZNF837, ZNF141, TRIM35, TOP1MT, MARCHF3, ICOSLG, TDRKH, MICAL3, UTP20, NUP43, IL17RC, PSAT1, WARS1, IFT38, LPAR5, SMAGP, STAC3, POU6F1, LEF1, LDLRAP1, AMIGO1, COMMD9, ZNF786, SCIMP, TCTN3, FAM171A1, COBLL1, ZNF253, ABLIM1, SIPA1L3, DUSP14, SPOCK2, EGFL8, LILRB4, HNRNPA0, UQCC1, RNASEH1, NAA40, PLEKHG4, HOXB4, PSAP, RTL10, SIGLEC16, HIP1R, ZNF875, KNOP1, CAMP, SNRPN, CARMIL1, SNX22, DENND1A, EPHA1, HP, CD33, ZNF337, MS4A1, RCAN3, PLEKHG1, DROSHA, ERG28, TTC12, GSTZ1, SLC2A6, GAL3ST4, ST6GAL1, MPO, BLOC1S4, MRPS6, CNOT11, ACP6, PRPF40B, SLC29A2, GNPDA1, ZNF584, DEFA4, TGIF2, EPHA4, TSPAN18, MACO1, PJA1, GABPB2, UTP4, PHC1, ANGEL1, MTMR11, CEACAM8, TMX2, C3orf18, ZNF623, ZNF232, CBX5, MAN1C1, LIG1, FADS3, UPF3A, CD40LG, ATF7IP2, NSD2, DCTD, PDE9A, LRP1, CD248, PTCH1, IRF4, HKDC1, JPT2, MMP8, SMAD3, DNAL1, SLC25A4, SACK1G, MRTO4, RPUSD2, DHODH, CRISP3, CHCHD6, ADORA2A, SMYD3, BDH1, ANAPC7, CENPF, TGFBI, TRMT2B, DHRS3, SLC9A3, RETN, CIB2, IGSF9B, C2, GPR25, NSG1, TMEM186, ATP8B2, ZCCHC14, EDA, ELANE, TOMM22, NKD1, GSTM3, THAP11, MDGA1, FCMR, LRRC56, DDR1, PAX5, NAXD, INTS14, AMOT, CLYBL, IRF5, ATP6V0E2, C21orf58, ACACB, LAMA5, HABP4, WDR27, KCTD7, MAP3K9, AGMAT, PDE4DIP, EPHX2, LIPE, MORC4, SLFN13, SEPTIN1, CHMP7, CENPV, SPTBN1, ALS2CL, ZNF416, DFFA, ARHGEF10L, ADTRP, MPRIP, PMEPA1, POU2AF1, SEMA4F, FGD2, ZNF831, PPP1R13B, ENOSF1, SP140L, SLC22A17, RPA1, CD5, DCP1B, HNRNPA1L2, TAF3, PEBP1, FITM2, PCK2, CHD3, UBASH3A, SEL1L3, COX10, GEMIN8, FBLN7, CELSR1, ITFG2, LY86, TMIGD2, CD6, BLNK, TBC1D2, ENO2, STAB1, LAMB2, FTO, CD81, ZNF880, ING5, CD79A, DBNDD1, CR2, FBXO2, TNFRSF17, PAICS, TOP6BL, CYB5D1, TMEM204, QSOX2, FZD2, UNG, OVGP1, CAMKMT, GORASP2, TRPM2, SOX12, TRIM68, PRKCH, LARGE1, UBE2D4, RNF157, ZNF263, HPS4, TTLL11, CAMK4, TRAF4, TNFRSF25, GGT7, IL21R, MIPEP, REXO4, FOXP1, CTPS1, OTULIN, SARM1, ARL10, GOLGA7B, PRXL2A, STMN1, NR4A1, TIMM10B, CRTC3, POLR1E, KLHL36, CBR1, IKZF1, AGPAT3, TNRC6C, CD22, CENPM, RPL9, ARHGEF9, MTA3, SFXN2, BTRC, RGCC, ZBTB4, HMOX1, SLC7A6, PRSS1, LYSMD4, ZNF862, DUSP28, RABL2B, PRAG1, GOT1, EBF1, POLR3E, CCDC127, CDC42EP1, KCNG1, PTK2, TPD52, AFF3, METTL2B, ASTN2, UNK, NOA1, LIX1L, CD68, ARHGAP32, ALDH1B1, CD27, GIMAP8, UBL4A, ID3, HLA-DOB, NEO1, RWDD2B, ADARB1, BMS1, OTUD7B, RNMT, PLXNB2, LCN2, NHLRC4, GRAP, ZDHHC14, RHOH, TTC9, TMEM97, RNF214, SLC2A5, PIK3C2B, RAB33A, LYNX1, KIF5C, RSAD1, TGFB3, DIP2C, OGFOD1, PCYOX1L, TDP1, FCRLA, CLEC10A, NPIPB5, SLC2A11, ZNF275, HEATR1, CELSR3, HMCES, DCAF5, SAE1, LGMN, NPIPA1, ZCCHC18, DET1, COL8A2, WWOX, LAX1, ZNF814, CBFA2T2, BLCAP, CYB561A3, NOG, C17orf67, LRMDA, TCN2, SLC7A1, BCL11A, MRTFB, B4GALT3, RNASE3, TLE5, CDCA4, DGKE, TUBGCP4, LZTS3, CPNE5, ARHGEF7, MS4A3, ZNF827, PHGDH, HPCAL4, FBXW4, STARD9, ALDH2, ATG16L1, MRI1, ALAD, LY9, VEGFB, UXS1, ZNF585B, SALL2, P2RY8, TCL1A, THEM4, ARPIN, KDM1A, UBIAD1, CNPY4, ALDH18A1, PAN2, VSIG1, AAK1, ITM2C, ADPRH, SLC41A1, TRAF3IP2, BYSL, ALMS1, MMAB, CDCA7L, CARMIL2, BCL11B, SCML4, CXXC5, ICAM4, PIM2, SUPV3L1, BICDL1, PMS2, CDK5RAP1, MAGEE1, OXNAD1, TWNK, AP4S1, CTSG, CLEC17A, MORC2, PTPRA, RPS28, PKIG, GUF1, MYH3, STARD5, ASB13, LMTK3, EXOG, ZNF154, PSD, SGPP2, MCF2L, FAM153A, BAG3, CEACAM6, ZNF34, EEIG1, AACS, BCL7A, P2RX5, MRPL49, CD3E, SEPTIN6, TFB1M, GNG7, HNRNPM

Column: NAN-49-0-s002.xlsx-S12b-Unnamed_1
Genes (1025): SEPTIN4, B4GALT5, KBTBD8, MYBPC3, MARS2, TPST1, GLT1D1, RASGRP4, RUFY4, KLHDC8B, TP53I3, FASLG, SLC24A4, OSBPL10, BMX, PTCH1, ZNF485, DOCK4, PILRA, ZNF302, IFITM2, FBXL13, FEZ1, TMEM161B, PLIN4, ACYP1, CRISPLD2, ZNF69, OXNAD1, KLRF1, DIP2C, ERGIC1, FAM3C, TRPM2, B3GNT8, ST6GALNAC1, OCIAD2, SMARCAD1, TNFAIP6, CD160, WDR76, LBH, TRIM32, C1QB, LDHD, LSMEM1, GPX3, PADI2, PEAR1, LILRB4, SLC22A15, SERPINA1, MADCAM1, BANK1, PFKFB4, SH3PXD2B, CMTM8, GPAM, VWF, TBC1D3E, RAB3D, TTC32, TMEM25, KLRG1, DCUN1D4, PHTF2, ZNF675, CD163, DPP4, RGPD8, MAP1LC3A, TMEM14A, ZNF287, ARAP3, CCDC85C, NDUFAF4, AMMECR1, PGLYRP1, MME, DPY19L4, PRUNE2, LRRC75B, MAP3K9, TCF19, PISD, TPRG1, ANKEF1, RTTN, BCL11B, CXCL16, NLRP12, ZNF253, FCGRT, CDA, KCNH3, TSTD3P, CCR6, CLIC5, HACD3, TMEM263, C10orf105, NDUFAF6, LOC112268260, CLYBL, SMYD5, DDX60L, HELLS, MNAT1, LY9, ZNF235, GP6, HAL, DUSP14, GCSAM, LMO7, KIAA1328, DISP1, MYO6, SYNPO, ST8SIA1, PLPPR2, PLB1, CENPV, WRN, PROC, SLC15A3, SMPDL3B, ITPK1, SLC6A12, CAAP1, CHIT1, CD2, COG6, DEFA1, CUBN, TCF7, MEFV, SHLD2, MEF2B, ADAMTSL4, PIGW, SLC43A2, GK, CDK20, BEST1, TNFSF13B, IL1R2, SELP, LOC112268067, TMEM121B, NTSR1, DHRS13, NLRP6, FCRLA, CD3D, SLC25A36, CLEC2L, KIF21A, INTS13, TRMT13, KIAA0825, USP45, TTC24, WNK2, TYMP, NABP1, GCNT4, ZNF662, CD96, GPR171, SLC24A1, RAD51B, VMO1, NSUN7, ZNF607, SLC41A1, ABTB1, MLLT3, ALOX12, MSH5, CLEC17A, MOK, CFAP92, SPRYD7, TGM3, DEGS2, ZNF329, GPA33, HSPA6, JHY, TNFRSF13B, NT5E, CLDN9, FRAT1, PRKCQ, LPIN1, TRABD2A, CAMK4, MSANTD2, PHF24, ADGRG3, SLC9B2, TRMT10A, REM2, PAQR3, ZNF546, CASD1, ST6GAL1, ZNF683, WLS, BACH2, ACOT4, NUGGC, TMEM209, TRIM25, OTUD6B, PCDH9, CR2, SLC36A1, SOD2, CDKN2B, ZNF624, ZXDA, HECW2, ZBTB38, CIMAP1B, PARM1, GDF11, EEF1E1, POGLUT3, DNAAF2, ARHGEF17, ENPP4, ZC3H12D, ENTPD2, CRTAM, KCNK7, GZMA, CELSR3, SIRPB1, CDIN1, RARA, TRAF5, DYSF, ANPEP, ZFP1, LPAR2, PRTN3, SLC26A8, GPX7, RGMB, LOC102723564, LRRN3, IGFBP3, CASP5, ZNF853, CETP, FCMR, TBC1D3I, NFAM1, NET1, APOBR, RASGRP1, CCNE1, CMTM2, ETS1, ZNF154, ZNF184, RHOH, PI3, ELAPOR2, PTPRF, VPS13A, ELAPOR1, CACNA1E, LRP3, BMERB1, GOLGA8A, CELSR1, MYL9, PYHIN1, LZTS3, DRC2, TFEB, PERP, C8orf44-SGK3, TMPRSS3, SETMAR, CLEC18B, LSM11, NCF4, RGS2, GALNT14, RAB36, MPL, AZU1, CHI3L1, HOPX, PFN2, CFD, NEFL, BCL7A, HLA-DQA2, RAB40B, ASPRV1, THEMIS, SDK2, SLC35G1, SPI1, CEACAM4, FPR1, TMEM150B, EXTL3, ARL10, TBC1D3C, ANKRD22, CASP8AP2, NKD1, DGAT2, SEC14L1, ARL17A, LRIG1, MNMIP1, TOMM5, CD248, APOBEC3A, MAGED4, IGFBP2, GPATCH11, CDC37L1, CACNA1H, BTNL8, PRXL2A, KLHL14, CFAP97, AMIGO2, MYO1F, PRAM1, SHROOM1, ACSL1, FCRL3, IFT56, SLPI, ZMYND15, CYP27A1, TIMP1, F12, RLIG1, LNX2, HP, VWA8, CAMK2N1, LRG1, ASNS, VPREB3, ADAMTS2, PLAU, HOOK1, ACER2, VSIG1, TUBGCP5, DIPK1A, SYTL2, ECHDC3, PTPRM, FCAR, CLEC4E, FLT3, CPLANE1, ARMCX5, SLC25A4, CYP4F3, MMP28, ZSCAN12, MID2, P2RX1, DUSP1, ZNF449, SPINT1, CLEC1B, ISL2, RENBP, XPO4, ADTRP, RGPD2, ZNF483, TBXAS1, ZDHHC11B, PRKACB, TSHZ3, TNNI2, CD14, METAP1D, TACC3, YES1, NAA16, CD55, PARP15, TRMT11, PRSS1, CFP, CEP126, KIF9, SLC27A5, HSPA1A, ABCA1, SECTM1, HLX, BLOC1S5, GPER1, GPR162, CSF3R, ALOX15B, HABP4, PGA4, DNAJC19, RNF24, CEBPD, NHS, SEL1L3, ZNF837, EPB41L4A, BMPR1A, GPR183, NELL2, ZNF461, ADAMTS10, LY6G6F, C1QC, FGFBP2, LRP10, ZNF467, RGCC, S100A8, TXK, SMIM15, SLAIN1, B9D2, FIGNL1, TMTC1, ETNK2, USP9Y, OLIG2, HOMER3, TMA16, ABLIM1, CATSPER2, MGAM, THUMPD2, TMEM204, PRSS23, CTSG, SGPP1, THOC3, NOTCH2NLA, ZNF709, VEZT, SIGLEC5, PKIA, NECAB2, MSRB1, TMEM176B, MMP25, EIF5A2, RAB30, ATP8B2, PAX5, MROH6, AP5B1, RTN4R, DYRK2, RASGRF2, SULT1A4, S100A11, BIRC3, NQO1, ZNF547, REPS2, LYRM7, AJM1, SH3YL1, MPIG6B, UBASH3A, RAB24, SLC22A4, BAG2, ARMC1, FXYD6, TDRD9, PEX3, CFAP58, AGBL2, BCAT1, IL7R, ZGRF1, GRN, CTLA4, ZNF567, AXIN2, RSPH14, WDHD1, PMEPA1, FCGR1A, TREM1, ABHD5, IL1R1, METTL18, RBP7, FBN2, MYO7A, SH2D1A, LILRA1, LRRC56, OSGEPL1, ARMCX5-GPRASP2, PEAK3, TESPA1, KANK1, ITGA7, PADI4, TYROBP, PTPRN, EPHB4, NT5DC4, ATG9B, PRSS36, RTN2, MTX3, STRBP, NR1D2, RRP12, SLC11A1, CYB5R5, MRTFB, ZNF260, MPZL1, TMTC2, HPSE, SLC39A8, TMEM126A, GALNT12, SASS6, CNTNAP3C, HEMK2, KAZN, VSIG4, PTPRK, EBF1, H2BC4, NMT2, TIGD2, BRIX1, GPR18, THNSL1, PANX2, CD70, ATF7IP2, SALL2, ORM1, DNAJB5, AGFG2, CD28, ACSM3, TCN2, SPP1, TNFRSF10C, NCF1, GABRR2, TEX22, FKBP9, PIK3R3, RADX, RWDD2A, ATG16L2, CYP4V2, LIPC, ZNF502, CCDC149, CLU, DEFA4, RORA, NRGN, STAP1, LOC105375112, SLC31A2, ZNF470, MTX1, ANKRD36B, CHIC1, ZNF540, NFE2, TRMT61B, TALDO1, ZG16B, CRACDL, ZFP82, CDR2, PLAUR, NOG, SGPP2, EEIG1, LRATD2, HBG2, CATIP, GP1BA, VSIG8, BCKDHB, HKDC1, SCARF1, CA5B, RCN3, DEFA1B, ZNF132, KIAA1671, RSPH9, TMEM120A, MBOAT7, MYBPH, C17orf75, CREBZF, TCAF1, MSRB2, IFT74, TGDS, SIK1, STAT4, TEX30, STAMBPL1, ELANE, ZNF527, MMP9, SEPTIN5, RIC3, AOC1, TMEM128, DBN1, TDRKH, TOX, GMNN, MS4A1, AGAP1, GARIN1A, BICDL2, B3GAT1, IKZF3, ABCG1, HEATR9, PLEKHA1, MICOS10-NBL1, FASTKD1, C13orf46, XPO6, KLRK1, TSC22D3, PDLIM7, PCNX2, C5orf63, ZYX, CIT, SHKBP1, AGMAT, PTGES, SBDS, ARG1, PPP3CC, LILRA6, PGM5, TRIM59, ZWILCH, NAIP, ABCB4, LOC102723475, TC2N, LYPD2, NT5C3B, DPEP3, SOX8, CCDC66, ZNF420, CARF, H2AC18, SPNS2, S100P, ACSL6, FAM3B, TAF4B, CD40LG, BEND5, SIRPB2, TKT, MAGEE1, RPL9, SLC19A1, SCOC, UBTD1, LILRB5, MANSC1, DAPK2, ACTA2, SFTPD, TLE3, LOC400499, TNFRSF17, SLC38A1, IRAG1, PAIP2B, FCRL1, TGFBR3, ZNF829, TPD52, NUDCD2, ZNF549, HAAO, QTGAL, KREMEN1, MOSMO, ASGR1, EPHA4, CD3G, SAMD14, PRRT4, DOCK9, ICOS, UTP14C, GPR174, ZNF345, SLC49A3, PAQR6, ACTR6, WAS, ITGB3BP, BAIAP3, CXCR3, GSTM3, ZFY, GNMT, MX2, ZC3H12B, PALM2AKAP2, LOXHD1, MIER3, ZNF354C, LIMK2, ITGA2B, PDIK1L, CHRNA10, RCAN3, RPH3A, P2RY10, LMLN, LILRB3, KLF12, TMEM88, FOSL2, GLB1L2, PASK, SC5D, PCSK6, OTUD7A, ALG10B, GLIS2, DAAM2, GPR15, WDR43, KIF5C, CFH, SELENOM, CFL2, KLHL3, S1PR1, OSGIN1, SLC25A53, FMO4, CD5, KRT23, LCN10, PATJ, NDST1, VNN1, PRKCH, ALPK3, NPIPB8, ZNF831, PHC2, GOLGA8B, FAM174B, ZNF239, ANKDD1A, HS3ST3B1, DOK3, RNASET2, PPFIA3, ITM2A, GRB10, CARNMT1, VSIR, NTNG2, ZFP14, SFXN1, SRR, IQSEC2, MCEMP1, ZNF786, STXBP1, CCNJL, H2BC11, SULT1A2, PLIN5, FES, SLC25A15, EOMES, NUP54, TFDP2, ALPL, B4GALNT4, KDF1, HSF2, LILRA5, TOX2, JAG2, G0S2, ATG2A, STPG1, MAD2L1, PCYT1B, HPCAL4, MB21D2, TP53INP2, CEACAM3, TMEM64, DPEP2, IFITM10, AQP3, AK5, ATAD5, MTARC1, NLGN2, ALG10, PLEKHG4, PSAT1, BCAS4, VASH1, DENND1B, LTBR, ZNF382, CD8A, SUSD4, SMARCD3, GLMN, KPNA5, GPRASP1, ZNF761, MSH2, CDC42EP2, CHST13, TMEM135, COL19A1, S100A9, ZBTB47, ZNF30, FBLN2, ANK3, EPHB1, LAX1, TSPEAR, TIGD3, EXOC3L1, PPIL1, ZNF331, HTRA1, WNT10B, NR3C2, CLTCL1, TNK1, TRAT1, ITGB4, OSBPL3, ITGA6, MYLK, TRPV4, IRS2, TMEM272, TMEM176A, ITK, MIS18A, PLXNA2, CXCR5, ZC2HC1A, ANP32E, SULT1A1, CTRC, RRP15, PLXDC1, TBC1D3G, NECTIN1, CHI3L2, RAPSN, RFX2, MYO7B, SAMD3, FAM241B, FANCM, ZFTA, ZNF845, NOC3L, NAE1, ARHGEF40, SPACA6, INPP4B, ID3, SOFU1, EPHX2, FAM171A1, SEMA4A, CLEC12A, ADGRE5, LILRA2, HAPLN3, ITGB3, FAM20A, CXCR1, EDAR, CNTNAP3, WNT1, SLC16A3, CHN1, G6PD, TARP, CCDC91, ZNF75A, CNIH2, CFAP68, OTX1, ERCC8, SACS, MYBL1, CAMKK1, ZNF117, SDCBP2, FOLR3, LGALS9C, BICDL1, CCL28, PLXNB3, CDHR1, SLC22A5, PJA1, MCOLN2, OXSM, ZNF566, DUSP8, GZMK, RAB33A, SINHCAF, RWDD3, CLEC18A, HLTF, N4BP3, INKA2, SLC67A1, LILRB2, ZNF528, PDGFB, LMTK1, GLS2, FKBP14, UBXN8, SLC25A23, HOXB3, RGL3, NLRC3, ZMYND11, CFAP45, BPI, CA4, NBL1, FFAR3, ICA1, CD2AP, MGAM2, KLRC3, SCML1, CCDC17, BATF2, CLEC9A, TMEM91, AMIGO1, LIPN, GAA, SERPING1, CADM4, CETN3, SMAP2, DRC12, SLC22A1, SEMA3B, OPLAH, B4GALNT3, PTGDR, CD8B, KBTBD6, EDARADD, IGF2R, LEF1, COL7A1, LOC112267855, ENPP5, ZNF823, CDC42EP1, OXCT1, SEMA6B, ASGR2, CRYZ, SIPA1L2, WDFY3, GAB2, PLEKHG1, TNNT3, RIMBP3C, SLC5A9, TPRKB, LIMA1, MAN1A2, PPAT, WNT7A
